Paper: PMC10533400
Source: Rummagene, which extracts columns of genes from supplementary tables. Genes are given as human symbols even where the study used another organism, and not in the table's order.

Column: 41586_2023_6508_MOESM13_ESM.xlsx-Sheet1-Table_S11_HUVEC_RNAseq_DE_genes
Caption: revealed the full spectrum of AHR-regulated genes in HUVECs (Fig. 4a and Supplementary Table **11**)  HUVEC RNA-seq DEGs. Table shows DEGs (Padj<0.05) between FICZ-stimulated HUVEC and DMSO vehicle treated controls sorted by Padj. Adjusted P values calculated by Wald tests as part of the DESeq2 package
Genes (1496): AARS2 ABAT ABCA1 ABCB1 ABCC4 ABCF2 ABCG1 ABCG2 ABHD4 ABLIM3 ACD ACER2 ACKR3 ACKR4 ACOT9 ACSM3 ACVRL1 ADAM15 ADAM19 ADAMTS1 ADAMTS10 ADAMTS18 ADAMTS4 ADAMTSL1 ADCK2 ADCY3 ADCY4 ADGRG1 ADGRG6 ADGRL2 ADIPOR2 ADISSP ADM ADNP2 ADORA2B ADRB2 AEN AFAP1L1 AGAP3 AGO4 AGPAT1 AGRN AHRR AJUBA AK3 AKAP1 AKAP12 ALDH1A1 ALDH1A3 ALDH1B1 ALDH6A1 ALG10B AMDHD2 AMPH ANGPT2 ANKRD36C ANLN ANP32A ANPEP ANXA11 AOPEP AP1AR APBB2 APLN APLNR APOL1 APOL3 APOLD1 AQP1 AQP3 ARF4 ARF6 ARFGAP3 ARFIP1 ARHGAP11A ARHGAP19 ARHGAP27 ARHGAP45 ARHGEF17 ARHGEF2 ARHGEF37 ARID5B ARL8A ARMC9 ARMCX1 ARNT ARPC3 ARRB1 ART4 ASAH1 ASF1B ATAD2 ATAD3A ATAD5 ATG9B ATOH8 ATOSA ATOSB ATP13A3 ATP2B4 ATP6V0A1 ATP8A2 AUH B2M B3GALNT2 B4GALT1 B4GALT6 BAG2 BARD1 BASP1 BAZ1B BBOF1 BCAR1 BCAS4 BCL2L1 BCL3 BEX4 BFAR BICD1 BICD2 BIRC3 BIRC5 BLM BLMH BLZF1 BMAL2 BMERB1 BMF BMP2 BMP4 BNIP3L BPHL BRCA1 BRI3BP BRIP1 BSDC1 BTF3 BTN3A1 BUB1B BZW2 C11orf24 C11orf68 C11orf96 C17orf58 C1orf115 C1orf52 C21orf58 C2CD2 C2orf68 C3orf70 CABLES1 CACNG6 CAD CADPS2 CALCOCO1 CAMKK2 CAP1 CAPN15 CAPZB CARD11 CARD16 CARHSP1 CASP1 CASP2 CASP4 CASZ1 CAV1 CBLN2 CBLN3 CBX2 CBX5 CBX6 CCAR2 CCDC14 CCDC15 CCDC159 CCDC28A CCDC34 CCDC40 CCDC71L CCDC85C CCDC86 CCDC92 CCDC9B CCL2 CCND3 CCNDBP1 CCNF CCNJ CCZ1 CD109 CD274 CD276 CD40 CD55 CD82 CDAN1 CDC25A CDC42EP3 CDC42EP4 CDC45 CDC6 CDC7 CDCA2 CDCA4 CDCA5 CDCA7 CDCA7L CDCA8 CDH5 CDK1 CDK4 CDK5R1 CDK5RAP2 CDKN1A CDKN1B CDT1 CEBPD CENPA CENPK CENPL CENPM CENPN CENPO CENPU CENPV CEP126 CEP68 CEP72 CEP85 CERS6 CFAP184 CFAP418 CFI CGNL1 CHAC1 CHAF1A CHAF1B CHST2 CHST7 CHSY3 CHTF18 CIP2A CITED2 CLDN5 CLK3 CLN6 CLPB CLSPN CLUH CMIP CNOT12 CNOT6L CNP CNST COA7 COG6 COL27A1 COL3A1 COL8A1 COLEC12 COLGALT1 COPA COPB2 COPS4 COQ10B CPEB2 CPLX1 CPNE5 CPNE7 CPOX CPT2 CPXM2 CRKL CRYL1 CSF1 CSK CTDSPL CTHRC1 CTNNA1 CTNNB1 CTPS1 CTSO CXCL6 CXCL8 CXCR4 CYB5R5 CYP1A1 CYP1B1 CYP26B1 CYP51A1 CYREN CYRIA CYTL1 CYYR1 DAG1 DCBLD1 DCK DCLRE1B DCUN1D3 DDB2 DDIAS DDIT4 DDX11 DDX21 DDX23 DDX24 DDX31 DDX51 DDX54 DDX59 DEK DGCR8 DGLUCY DHCR24 DHFR DHH DHODH DHRS13 DHX30 DHX32 DHX33 DHX37 DIAPH2 DIPK1A DIPK1B DIPK2B DKC1 DKK2 DLG1 DLL4 DNA2 DNAJB5 DNAJC27 DNAJC9 DNMBP DNMT1 DPY19L3 DPYSL3 DRAM1 DRAP1 DRAXIN DRP2 DSCC1 DSN1 DSTN DTL DTNA DUSP4 DUSP5 DUT E2F1 E2F2 E2F6 E2F8 EDC3 EDIL3 EDN1 EEIG1 EFEMP1 EFHC1 EFHD2 EFNA1 EFNB1 EFNB2 EGR1 EHD1 EHD4 EHMT2 EIF3A EIF3B ELMO2 ELMOD1 ELOVL6 EMC1 EMILIN2 ENAH ENC1 ENDOD1 ENTPD6 EPAS1 EPB41L3 EPB41L5 EPHA2 EPHA4 EPHB2 EPHB4 EPHX4 EPS8 ERCC5 ERCC6 ERCC6L ERG ERMARD ERRFI1 ESCO2 ESPL1 ESRP2 ESYT1 ETFRF1 ETS1 EVA1A EVA1C EVI5L EXO1 EXOC1 EXOC3 EXOSC2 EXTL3 EZH2 F2RL1 F2RL2 F2RL3 F3 FADS1 FAM107A FAM107B FAM111A FAM111B FAM114A1 FAM13A FAM168B FAM20C FAM53B FANCA FANCB FANCC FANCD2 FANCE FANCG FANCI FASN FAT1 FBN2 FBXL5 FBXO45 FBXO5 FDXR FEN1 FERMT1 FGD5 FGF2 FGFR1 FGFR3 FGFRL1 FHOD1 FICD FIGNL1 FILIP1 FJX1 FKBP4 FKBP5 FLI1 FLNB FLNC FLOT1 FLRT2 FLT4 FLVCR1 FNBP1 FOXF1 FOXK1 FOXP1 FRMD3 FRMD5 FST FSTL5 FTH1 FTSJ3 FUBP1 FURIN FUT8 FZD1 FZD4 GABARAPL1 GABBR1 GAK GALNT15 GALNT6 GATA6 GATAD2A GBP3 GBP4 GCH1 GCNT1 GCNT2 GDF6 GDPD5 GEMIN4 GFOD1 GFOD2 GFPT1 GGA2 GIMAP1 GIMAP4 GIMAP6 GIMAP8 GINS1 GINS2 GINS3 GINS4 GJA4 GJC1 GLRX GMNN GMPR GMPS GNE GNPDA1 GOLGA2 GOLGA5 GPAM GPAT4 GPC1 GPHN GPM6A GPR173 GPR68 GPRC5A GPRC5B GPRIN1 GPX1 GPX3 GPX7 GRAMD1B GRIPAP1 GRWD1 GSE1 GSTM4 GTF2IRD2 GTF3C4 GTPBP3 GTSE1 H2AZ1 H2BC21 HACL2 HADH HADHB HAS3 HASPIN HAUS2 HAUS5 HAUS6 HBP1 HDAC9 HEBP2 HEG1 HELLS HERPUD1 HERPUD2 HEXIM1 HEY1 HHIP HIF3A HINT3 HIPK2 HIRIP3 HIVEP2 HK2 HMGCL HMGN4 HNRNPA0 HNRNPAB HNRNPF HOXA9 HOXD4 HPDL HPSE HROB HS3ST1 HSP90AB1 HSPA12B HSPH1 HTR1D HTR2B HUS1 HYAL2 ICA1 ICAM1 ICMT ICOSLG IER3 IER5 IFFO2 IFI16 IFIT3 IFRD2 IFT43 IGFBP1 IGFBP4 IL10RB IL18BP IL1R1 IL4R IL6 IL6R ILF3 INCENP ING5 INKA2 INPP5A INSIG1 IPO5 IRF2BPL IRF6 IRS2 ISOC1 ISYNA1 ITGA11 ITGA3 ITGA5 ITGA6 ITGB3 ITGB5 ITPK1 ITPKB ITPR3 ITPRIP ITPRIPL1 JADE1 JAG2 JAK1 JAM3 JRKL JUNB KATNB1 KAZALD1 KAZN KBTBD6 KCNA6 KCNC4 KCNJ2 KCNN3 KCTD12 KCTD15 KCTD18 KDELR1 KDELR3 KDM3A KDM5B KDM7A KHDC1 KHSRP KIAA0513 KIF11 KIF18B KIF23 KIF26A KIF2C KIF4A KIFC1 KIRREL1 KIT KITLG KLF6 KLF9 KLHL13 KLHL21 KLHL6 KNL1 KNTC1 KPNB1 KRI1 KRT18 KYAT3 LACC1 LAMTOR3 LARP1 LDLRAD3 LDLRAP1 LEPR LFNG LGALS8 LGR4 LHFPL2 LHX6 LIFR LIG1 LIMA1 LIMD1 LIMK2 LIPA LIPG LMNA LMNB1 LMNB2 LOX LPCAT1 LPXN LRATD2 LRIG3 LRP3 LRP5 LRRC20 LRRC32 LRRC45 LRRC49 LRRC75A LRRC8A LRRC8C LRRFIP1 LRSAM1 LTBP2 LY6K LYN MAD2L1 MAFB MAFF MAGED1 MALL MAML2 MAN2B2 MAP1LC3B MAP2K6 MAP3K11 MAP4K4 MAPRE2 MARCHF3 MARK4 MAST2 MAT2A MAX MBD2 MBNL2 MBP MCAM MCM10 MCM2 MCM3 MCM4 MCM5 MCM6 MCM7 MCM8 MCMBP MCTP1 MDN1 MEAK7 MECOM MED18 MED22 MEIS2 MEOX2 MEPCE MET METTL16 MEX3A MFHAS1 MFN2 MFNG MGAT4A MGAT5 MGME1 MICAL1 MIEF1 MIIP MIS18A MLEC MLLT11 MLLT3 MMP1 MMP15 MMP2 MMRN2 MMS22L MN1 MOB3A MOBP MON1B MORF4L2 MOSPD3 MPZL2 MRPL12 MRPS18A MRPS25 MSANTD3 MSH2 MSH6 MSMO1 MSN MSX1 MTAP MTHFD2 MTMR10 MTMR11 MTMR2 MTUS1 MXD4 MYADM MYBBP1A MYBL1 MYBL2 MYC MYCN MYEOV MYH10 MYL12B MYLK2 MYO1C MYORG MYPN N4BP2L2 N4BP3 NACAD NACC1 NACC2 NAF1 NAIP NALF1 NAMPT NARS2 NAV2 NCAPD2 NCAPD3 NCAPG2 NCAPH NCAPH2 NCEH1 NCKIPSD NCLN NCOA7 NCS1 NDC1 NDE1 NDEL1 NDOR1 NDRG1 NDST1 NDST2 NEB NECTIN1 NEDD9 NEFH NEIL2 NEMP1 NES NET1 NETO2 NEXN NF2 NFE2L2 NFIC NFKB2 NFKBIZ NHERF2 NHSL1 NIBAN2 NID2 NIPSNAP2 NKRF NLE1 NLRC3 NOG NOL4L NOL6 NOLC1 NOP2 NOP56 NOP58 NOP9 NPEPPS NPFF NPHP3 NPTX1 NPW NQO1 NR2C2AP NR2F1 NR2F2 NR4A1 NRARP NRBP1 NRCAM NRG2 NRP2 NRROS NSD2 NSMCE1 NTN4 NUAK1 NUCKS1 NUDT4 NUP133 NUP153 NUP155 NUP188 NUP205 NUP62 NUP85 NUP98 NUPR1 NXPH3 NXT1 OAF OAT OIP5 OLFML2A ORAI2 ORC1 ORC6 OSBP OSBPL10 OSBPL3 OTUB2 OTUD3 OTUD5 OXA1L P3H2 PABPC4 PACSIN2 PAIP2 PALD1 PAM PAQR4 PARD3B PARP12 PARP6 PARVA PASK PAWR PC PCDH1 PCDH12 PCDH17 PCDH18 PCDH9 PCDHAC2 PCMTD1 PCNA PCTP PDCD11 PDCD1LG2 PDCD6 PDE3B PDGFB PDGFRA PDIA5 PDXDC1 PEG10 PELP1 PEX6 PFAS PFKFB3 PFKM PGF PGPEP1 PHB1 PHF10 PHF11 PHGDH PHKA2 PHLDA1 PIEZO1 PIEZO2 PIK3C2B PIM1 PIM3 PIR PJA2 PKD1L1 PKHD1L1 PKMYT1 PLA2G4A PLAC8 PLAT PLAU PLCB1 PLCL1 PLCXD1 PLEKHA6 PLEKHG1 PLEKHG5 PLEKHO1 PLK2 PLK4 PLLP PLPP3 PLPP5 PLVAP PLXNA1 PLXNA2 PLXNA4 PLXND1 PM20D2 PMAIP1 PMS1 PNMA2 PNRC1 PODXL POFUT1 POLA2 POLD1 POLD3 POLE POLE2 POLE3 POLQ POLR1A POLR1B POLR1E POLR2D POLR3E POLR3H POLRMT POSTN PPARGC1B PPAT PPFIBP1 PPIF PPM1F PPM1H PPME1 PPP1R11 PPP1R15A PPP1R16B PPP2R5B PPRC1 PRICKLE1 PRIM1 PRIM2 PRKAR2B PRKCA PRKCE PRKDC PRMT2IP PRPF19 PRPF38B PRPS1 PRR5L PRXL2A PSMC3IP PSRC1 PTBP1 PTGR3 PTGS2 PTPN18 PTPN9 PTPRB PTPRF PTPRG PTPRK PVR PWP2 QSOX2 RAB11FIP5 RAB1A RAB2B RAB38 RAB5A RAB6A RABEP1 RABGAP1 RABGGTB RABL6 RAD1 RAD18 RAD51 RAD51AP1 RAD54L RALA RANBP6 RANGAP1 RAP1GAP2 RAP2B RAPGEF1 RAPGEF3 RAPGEF5 RASA4 RASA4B RASSF8 RBBP8 RBL1 RBM14 RBM15 RCBTB2 RCC1 RCC2 RCN1 RECQL4 REPIN1 RFC1 RFC2 RFC3 RFC4 RFC5 RFLNB RFWD3 RFX2 RGL1 RGS3 RGS4 RGS7BP RHOBTB3 RHOQ RIBC2 RILPL2 RIT1 RMI1 RMI2 RNASEH2B RNASEL RND1 RNF152 RNF168 RNF44 RNPS1 ROBO4 ROR1 RPA1 RPP25 RPS6KA2 RPS6KA5 RPUSD1 RPUSD2 RRM1 RRM2 RRM2B RRP12 RRP7A RSRP1 RTL10 RTN2 RTTN RUFY2 S1PR3 SAC3D1 SACK1D SACK1G SAMD12 SAMD8 SAPCD2 SART3 SASS6 SAV1 SBDS SCARA3 SCARF1 SCD SCN1B SCN5A SCN8A SCRIB SDC3 SDC4 SEC24D SEC31A SECTM1 SELE SEMA3D SEMA3F SEMA3G SEMA6A SEMA6B SENP7 SEPTIN8 SERINC1 SERPINB2 SERPINB6 SERPINB8 SERPINB9 SERTAD3 SERTAD4 SESN3 SF1 SFPQ SH2D3C SH3BGRL2 SH3KBP1 SH3PXD2A SH3RF1 SHCBP1 SHFL SHISA2 SIDT2 SIGMAR1 SIL1 SIPA1L2 SKP2 SLBP SLC16A14 SLC16A9 SLC17A5 SLC19A1 SLC1A1 SLC1A4 SLC1A5 SLC20A1 SLC22A23 SLC22A4 SLC23A2 SLC25A22 SLC25A24 SLC25A40 SLC27A3 SLC29A1 SLC30A1 SLC35D2 SLC35E2B SLC35E4 SLC35F2 SLC37A4 SLC43A2 SLC43A3 SLC44A1 SLC5A3 SLC5A6 SLC7A1 SLC7A11 SLC7A2 SLC7A5 SLC9A9 SLCO2A1 SLF2 SLIT2 SMAD7 SMARCA1 SMARCD3 SMC1A SMC3 SMG5 SMPDL3A SNAPC1 SNCA SNCAIP SNTB2 SNX5 SNX8 SNX9 SORBS1 SOX13 SOX17 SOX18 SOX4 SP100 SP3 SPAG5 SPG7 SPIN4 SPOCD1 SPRY2 SPTBN2 SQOR SREBF1 SRI SRPX2 SRSF1 SRSF5 SRSF7 SS18 SSH1 SSR3 SSRP1 ST3GAL2 ST3GAL5 ST3GAL6 STAB1 STARD7 STARD8 STAT2 STC1 STC2 STIL STK24 STK32B STK38 STOM STX11 SUPT16H SUPT7L SUSD5 SUV39H1 SUV39H2 SWAP70 SYBU SYNJ2 SYNM SYVN1 TACC1 TACC2 TACC3 TACSTD2 TAF1D TANK TAOK3 TATDN2 TBC1D1 TBC1D15 TBC1D2B TBC1D4 TBC1D8 TBL3 TBX3 TCAF2 TCEAL1 TCF19 TCF7 TCOF1 TCP11L2 TCTA TDRKH TEAD4 TEDC1 TEDC2 TEK TELO2 TES TEX15 TFAM TFAP4 TFDP1 TFG TFPI TFPI2 TFRC TGFB1I1 TGFBR2 TGFBRAP1 TGM2 THAP4 THBD THBS1 THEM6 THOP1 THRA THSD1 TICRR TIE1 TIFA TIMELESS TIMM21 TIPARP TIPE1 TIPE3 TJP2 TK1 TLE1 TLL1 TLN2 TLNRD1 TLR3 TM4SF1 TMC6 TMEM106C TMEM123 TMEM154 TMEM171 TMEM185B TMEM200A TMEM201 TMEM250 TMEM255B TMEM268 TMEM35A TMEM37 TMEM39A TMEM45B TMEM50B TMEM51 TMPO TMT1A TMTC2 TMX4 TNFAIP1 TNFRSF10B TNFRSF11A TNFRSF14 TNFRSF1B TNFRSF21 TNFRSF25 TNFSF10 TNFSF18 TNFSF4 TNPO2 TOM1 TOMM40 TONSL TOP3A TOPBP1 TOR3A TOR4A TOX4 TP53INP2 TPBG TPM4 TPRA1 TPRG1L TRAF3 TRAF3IP2 TRAF4 TRAF7 TRIM21 TRIM22 TRIM25 TRIM28 TRIM47 TRIM62 TRIM65 TRIM69 TRIM8 TRMU TRPC1 TSC22D1 TSEN54 TSG101 TSHZ1 TSPAN11 TSPAN14 TSPAN15 TSPAN18 TSPAN5 TSPAN6 TSPAN9 TSPYL2 TSR1 TTF2 TTI1 TTL TUBA4A TULP3 TWNK TXLNA TXNRD1 TYMS TYRO3 UBE2O UBE2Q1 UBE3C UBIAD1 UBL4A UBTD1 UCK2 UGDH UMPS UNC119B UNG UPF1 UPP1 URB1 URB2 USP1 USP22 USP30 USP31 USP7 UTP18 VANGL1 VAPA VASH1 VDR VIPR1 VLDLR VPS26C VPS4B VSIG10 VSTM4 VWA1 WASF1 WASF2 WASF3 WASHC4 WDHD1 WDR33 WDR4 WDR5 WDR55 WDR76 WDR82 WDR90 WEE1 WRAP53 WSB1 XPO4 XPO5 XPOT XRCC2 XRCC3 XYLT1 YPEL1 YPEL2 YPEL5 ZBED11 ZFP36 ZFYVE28 ZGRF1 ZMAT1 ZNF160 ZNF175 ZNF354A ZNF366 ZNF367 ZNF395 ZNF618 ZNF697 ZNF785 ZSCAN31 ZWINT

Column: 41586_2023_6508_MOESM13_ESM.xlsx-Sheet1-Unnamed_8
Genes (1497): AARS2 ABAT ABCA1 ABCB1 ABCC4 ABCF2 ABCG1 ABCG2 ABHD4 ABLIM3 ACD ACER2 ACKR3 ACKR4 ACOT9 ACSM3 ACVRL1 ADAM15 ADAM19 ADAMTS1 ADAMTS10 ADAMTS18 ADAMTS4 ADAMTSL1 ADCK2 ADCY3 ADCY4 ADGRG1 ADGRG6 ADGRL2 ADIPOR2 ADISSP ADM ADNP2 ADORA2B ADRB2 AEN AFAP1L1 AGAP3 AGO4 AGPAT1 AGRN AHRR AJUBA AK3 AKAP1 AKAP12 ALDH1A1 ALDH1A3 ALDH1B1 ALDH6A1 ALG10B AMDHD2 AMPH ANGPT2 ANKRD36C ANLN ANP32A ANPEP ANXA11 AOPEP AP1AR APBB2 APLN APLNR APOL1 APOL3 APOLD1 AQP1 AQP3 ARF4 ARF6 ARFGAP3 ARFIP1 ARHGAP11A ARHGAP19 ARHGAP27 ARHGAP45 ARHGEF17 ARHGEF2 ARHGEF37 ARID5B ARL8A ARMC9 ARMCX1 ARNT ARPC3 ARRB1 ART4 ASAH1 ASF1B ATAD2 ATAD3A ATAD5 ATG9B ATOH8 ATOSA ATOSB ATP13A3 ATP2B4 ATP6V0A1 ATP8A2 AUH B2M B3GALNT2 B4GALT1 B4GALT6 BAG2 BARD1 BASP1 BAZ1B BBOF1 BCAR1 BCAS4 BCL2L1 BCL3 BEX4 BFAR BICD1 BICD2 BIRC3 BIRC5 BLM BLMH BLZF1 BMAL2 BMERB1 BMF BMP2 BMP4 BNIP3L BPHL BRCA1 BRI3BP BRIP1 BSDC1 BTF3 BTN3A1 BUB1B BZW2 C11orf24 C11orf68 C11orf96 C17orf58 C1orf115 C1orf52 C21orf58 C2CD2 C2orf68 C3orf70 CABLES1 CACNG6 CAD CADPS2 CALCOCO1 CAMKK2 CAP1 CAPN15 CAPZB CARD11 CARD16 CARHSP1 CASP1 CASP2 CASP4 CASZ1 CAV1 CBLN2 CBLN3 CBX2 CBX5 CBX6 CCAR2 CCDC14 CCDC15 CCDC159 CCDC28A CCDC34 CCDC40 CCDC71L CCDC85C CCDC86 CCDC92 CCDC9B CCL2 CCND3 CCNDBP1 CCNF CCNJ CCZ1 CD109 CD274 CD276 CD40 CD55 CD82 CDAN1 CDC25A CDC42EP3 CDC42EP4 CDC45 CDC6 CDC7 CDCA2 CDCA4 CDCA5 CDCA7 CDCA7L CDCA8 CDH5 CDK1 CDK4 CDK5R1 CDK5RAP2 CDKN1A CDKN1B CDT1 CEBPD CENPA CENPK CENPL CENPM CENPN CENPO CENPU CENPV CEP126 CEP68 CEP72 CEP85 CERS6 CFAP184 CFAP418 CFI CGNL1 CHAC1 CHAF1A CHAF1B CHST2 CHST7 CHSY3 CHTF18 CIP2A CITED2 CLDN5 CLK3 CLN6 CLPB CLSPN CLUH CMIP CNOT12 CNOT6L CNP CNST COA7 COG6 COL27A1 COL3A1 COL8A1 COLEC12 COLGALT1 COPA COPB2 COPS4 COQ10B CPEB2 CPLX1 CPNE5 CPNE7 CPOX CPT2 CPXM2 CRKL CRYL1 CSF1 CSK CTDSPL CTHRC1 CTNNA1 CTNNB1 CTPS1 CTSO CXCL6 CXCL8 CXCR4 CYB5R5 CYP1A1 CYP1B1 CYP26B1 CYP51A1 CYREN CYRIA CYTL1 CYYR1 DAG1 DCBLD1 DCK DCLRE1B DCUN1D3 DDB2 DDIAS DDIT4 DDX11 DDX21 DDX23 DDX24 DDX31 DDX51 DDX54 DDX59 DEK DGCR8 DGLUCY DHCR24 DHFR DHH DHODH DHRS13 DHX30 DHX32 DHX33 DHX37 DIAPH2 DIPK1A DIPK1B DIPK2B DKC1 DKK2 DLG1 DLL4 DNA2 DNAJB5 DNAJC27 DNAJC9 DNMBP DNMT1 DPY19L3 DPYSL3 DRAM1 DRAP1 DRAXIN DRP2 DSCC1 DSN1 DSTN DTL DTNA DUSP4 DUSP5 DUT E2F1 E2F2 E2F6 E2F8 EDC3 EDIL3 EDN1 EEIG1 EFEMP1 EFHC1 EFHD2 EFNA1 EFNB1 EFNB2 EGR1 EHD1 EHD4 EHMT2 EIF3A EIF3B ELMO2 ELMOD1 ELOVL6 EMC1 EMILIN2 ENAH ENC1 ENDOD1 ENTPD6 EPAS1 EPB41L3 EPB41L5 EPHA2 EPHA4 EPHB2 EPHB4 EPHX4 EPS8 ERCC5 ERCC6 ERCC6L ERG ERMARD ERRFI1 ESCO2 ESPL1 ESRP2 ESYT1 ETFRF1 ETS1 EVA1A EVA1C EVI5L EXO1 EXOC1 EXOC3 EXOSC2 EXTL3 EZH2 F2RL1 F2RL2 F2RL3 F3 FADS1 FAM107A FAM107B FAM111A FAM111B FAM114A1 FAM13A FAM168B FAM20C FAM53B FANCA FANCB FANCC FANCD2 FANCE FANCG FANCI FASN FAT1 FBN2 FBXL5 FBXO45 FBXO5 FDXR FEN1 FERMT1 FGD5 FGF2 FGFR1 FGFR3 FGFRL1 FHOD1 FICD FIGNL1 FILIP1 FJX1 FKBP4 FKBP5 FLI1 FLNB FLNC FLOT1 FLRT2 FLT4 FLVCR1 FNBP1 FOXF1 FOXK1 FOXP1 FRMD3 FRMD5 FST FSTL5 FTH1 FTSJ3 FUBP1 FURIN FUT8 FZD1 FZD4 GABARAPL1 GABBR1 GAK GALNT15 GALNT6 GATA6 GATAD2A GBP3 GBP4 GCH1 GCNT1 GCNT2 GDF6 GDPD5 GEMIN4 GFOD1 GFOD2 GFPT1 GGA2 GIMAP1 GIMAP4 GIMAP6 GIMAP8 GINS1 GINS2 GINS3 GINS4 GJA4 GJC1 GLRX GMNN GMPR GMPS GNE GNPDA1 GOLGA2 GOLGA5 GPAM GPAT4 GPC1 GPHN GPM6A GPR173 GPR68 GPRC5A GPRC5B GPRIN1 GPX1 GPX3 GPX7 GRAMD1B GRIPAP1 GRWD1 GSE1 GSTM4 GTF2IRD2 GTF3C4 GTPBP3 GTSE1 H2AZ1 H2BC21 HACL2 HADH HADHB HAS3 HASPIN HAUS2 HAUS5 HAUS6 HBP1 HDAC9 HEBP2 HEG1 HELLS HERPUD1 HERPUD2 HEXIM1 HEY1 HHIP HIF3A HINT3 HIPK2 HIRIP3 HIVEP2 HK2 HMGCL HMGN4 HNRNPA0 HNRNPAB HNRNPF HOXA9 HOXD4 HPDL HPSE HROB HS3ST1 HSP90AB1 HSPA12B HSPH1 HTR1D HTR2B HUS1 HYAL2 ICA1 ICAM1 ICMT ICOSLG IER3 IER5 IFFO2 IFI16 IFIT3 IFRD2 IFT43 IGFBP1 IGFBP4 IL10RB IL18BP IL1R1 IL4R IL6 IL6R ILF3 INCENP ING5 INKA2 INPP5A INSIG1 IPO5 IRF2BPL IRF6 IRS2 ISOC1 ISYNA1 ITGA11 ITGA3 ITGA5 ITGA6 ITGB3 ITGB5 ITPK1 ITPKB ITPR3 ITPRIP ITPRIPL1 JADE1 JAG2 JAK1 JAM3 JRKL JUNB KATNB1 KAZALD1 KAZN KBTBD6 KCNA6 KCNC4 KCNJ2 KCNN3 KCTD12 KCTD15 KCTD18 KDELR1 KDELR3 KDM3A KDM5B KDM7A KHDC1 KHSRP KIAA0513 KIF11 KIF18B KIF23 KIF26A KIF2C KIF4A KIFC1 KIRREL1 KIT KITLG KLF6 KLF9 KLHL13 KLHL21 KLHL23 KLHL6 KNL1 KNTC1 KPNB1 KRI1 KRT18 KYAT3 LACC1 LAMTOR3 LARP1 LDLRAD3 LDLRAP1 LEPR LFNG LGALS8 LGR4 LHFPL2 LHX6 LIFR LIG1 LIMA1 LIMD1 LIMK2 LIPA LIPG LMNA LMNB1 LMNB2 LOX LPCAT1 LPXN LRATD2 LRIG3 LRP3 LRP5 LRRC20 LRRC32 LRRC45 LRRC49 LRRC75A LRRC8A LRRC8C LRRFIP1 LRSAM1 LTBP2 LY6K LYN MAD2L1 MAFB MAFF MAGED1 MALL MAML2 MAN2B2 MAP1LC3B MAP2K6 MAP3K11 MAP4K4 MAPRE2 MARCHF3 MARK4 MAST2 MAT2A MAX MBD2 MBNL2 MBP MCAM MCM10 MCM2 MCM3 MCM4 MCM5 MCM6 MCM7 MCM8 MCMBP MCTP1 MDN1 MEAK7 MECOM MED18 MED22 MEIS2 MEOX2 MEPCE MET METTL16 MEX3A MFHAS1 MFN2 MFNG MGAT4A MGAT5 MGME1 MICAL1 MIEF1 MIIP MIS18A MLEC MLLT11 MLLT3 MMP1 MMP15 MMP2 MMRN2 MMS22L MN1 MOB3A MOBP MON1B MORF4L2 MOSPD3 MPZL2 MRPL12 MRPS18A MRPS25 MSANTD3 MSH2 MSH6 MSMO1 MSN MSX1 MTAP MTHFD2 MTMR10 MTMR11 MTMR2 MTUS1 MXD4 MYADM MYBBP1A MYBL1 MYBL2 MYC MYCN MYEOV MYH10 MYL12B MYLK2 MYO1C MYORG MYPN N4BP2L2 N4BP3 NACAD NACC1 NACC2 NAF1 NAIP NALF1 NAMPT NARS2 NAV2 NCAPD2 NCAPD3 NCAPG2 NCAPH NCAPH2 NCEH1 NCKIPSD NCLN NCOA7 NCS1 NDC1 NDE1 NDEL1 NDOR1 NDRG1 NDST1 NDST2 NEB NECTIN1 NEDD9 NEFH NEIL2 NEMP1 NES NET1 NETO2 NEXN NF2 NFE2L2 NFIC NFKB2 NFKBIZ NHERF2 NHSL1 NIBAN2 NID2 NIPSNAP2 NKRF NLE1 NLRC3 NOG NOL4L NOL6 NOLC1 NOP2 NOP56 NOP58 NOP9 NPEPPS NPFF NPHP3 NPTX1 NPW NQO1 NR2C2AP NR2F1 NR2F2 NR4A1 NRARP NRBP1 NRCAM NRG2 NRP2 NRROS NSD2 NSMCE1 NTN4 NUAK1 NUCKS1 NUDT4 NUP133 NUP153 NUP155 NUP188 NUP205 NUP62 NUP85 NUP98 NUPR1 NXPH3 NXT1 OAF OAT OIP5 OLFML2A ORAI2 ORC1 ORC6 OSBP OSBPL10 OSBPL3 OTUB2 OTUD3 OTUD5 OXA1L P3H2 PABPC4 PACSIN2 PAIP2 PALD1 PAM PAQR4 PARD3B PARP12 PARP6 PARVA PASK PAWR PC PCDH1 PCDH12 PCDH17 PCDH18 PCDH9 PCDHAC2 PCMTD1 PCNA PCTP PDCD11 PDCD1LG2 PDCD6 PDE3B PDGFB PDGFRA PDIA5 PDXDC1 PEG10 PELP1 PEX6 PFAS PFKFB3 PFKM PGF PGPEP1 PHB1 PHF10 PHF11 PHGDH PHKA2 PHLDA1 PIEZO1 PIEZO2 PIK3C2B PIM1 PIM3 PIR PJA2 PKD1L1 PKHD1L1 PKMYT1 PLA2G4A PLAC8 PLAT PLAU PLCB1 PLCL1 PLCXD1 PLEKHA6 PLEKHG1 PLEKHG5 PLEKHO1 PLK2 PLK4 PLLP PLPP3 PLPP5 PLVAP PLXNA1 PLXNA2 PLXNA4 PLXND1 PM20D2 PMAIP1 PMS1 PNMA2 PNRC1 PODXL POFUT1 POLA2 POLD1 POLD3 POLE POLE2 POLE3 POLQ POLR1A POLR1B POLR1E POLR2D POLR3E POLR3H POLRMT POSTN PPARGC1B PPAT PPFIBP1 PPIF PPM1F PPM1H PPME1 PPP1R11 PPP1R15A PPP1R16B PPP2R5B PPRC1 PRICKLE1 PRIM1 PRIM2 PRKAR2B PRKCA PRKCE PRKDC PRMT2IP PRPF19 PRPF38B PRPS1 PRR5L PRXL2A PSMC3IP PSRC1 PTBP1 PTGR3 PTGS2 PTPN18 PTPN9 PTPRB PTPRF PTPRG PTPRK PVR PWP2 QSOX2 RAB11FIP5 RAB1A RAB2B RAB38 RAB5A RAB6A RABEP1 RABGAP1 RABGGTB RABL6 RAD1 RAD18 RAD51 RAD51AP1 RAD54L RALA RANBP6 RANGAP1 RAP1GAP2 RAP2B RAPGEF1 RAPGEF3 RAPGEF5 RASA4 RASA4B RASSF8 RBBP8 RBL1 RBM14 RBM15 RCBTB2 RCC1 RCC2 RCN1 RECQL4 REPIN1 RFC1 RFC2 RFC3 RFC4 RFC5 RFLNB RFWD3 RFX2 RGL1 RGS3 RGS4 RGS7BP RHOBTB3 RHOQ RIBC2 RILPL2 RIT1 RMI1 RMI2 RNASEH2B RNASEL RND1 RNF152 RNF168 RNF44 RNPS1 ROBO4 ROR1 RPA1 RPP25 RPS6KA2 RPS6KA5 RPUSD1 RPUSD2 RRM1 RRM2 RRM2B RRP12 RRP7A RSRP1 RTL10 RTN2 RTTN RUFY2 S1PR3 SAC3D1 SACK1D SACK1G SAMD12 SAMD8 SAPCD2 SART3 SASS6 SAV1 SBDS SCARA3 SCARF1 SCD SCN1B SCN5A SCN8A SCRIB SDC3 SDC4 SEC24D SEC31A SECTM1 SELE SEMA3D SEMA3F SEMA3G SEMA6A SEMA6B SENP7 SEPTIN8 SERINC1 SERPINB2 SERPINB6 SERPINB8 SERPINB9 SERTAD3 SERTAD4 SESN3 SF1 SFPQ SH2D3C SH3BGRL2 SH3KBP1 SH3PXD2A SH3RF1 SHCBP1 SHFL SHISA2 SIDT2 SIGMAR1 SIL1 SIPA1L2 SKP2 SLBP SLC16A14 SLC16A9 SLC17A5 SLC19A1 SLC1A1 SLC1A4 SLC1A5 SLC20A1 SLC22A23 SLC22A4 SLC23A2 SLC25A22 SLC25A24 SLC25A40 SLC27A3 SLC29A1 SLC30A1 SLC35D2 SLC35E2B SLC35E4 SLC35F2 SLC37A4 SLC43A2 SLC43A3 SLC44A1 SLC5A3 SLC5A6 SLC7A1 SLC7A11 SLC7A2 SLC7A5 SLC9A9 SLCO2A1 SLF2 SLIT2 SMAD7 SMARCA1 SMARCD3 SMC1A SMC3 SMG5 SMPDL3A SNAPC1 SNCA SNCAIP SNTB2 SNX5 SNX8 SNX9 SORBS1 SOX13 SOX17 SOX18 SOX4 SP100 SP3 SPAG5 SPG7 SPIN4 SPOCD1 SPRY2 SPTBN2 SQOR SREBF1 SRI SRPX2 SRSF1 SRSF5 SRSF7 SS18 SSH1 SSR3 SSRP1 ST3GAL2 ST3GAL5 ST3GAL6 STAB1 STARD7 STARD8 STAT2 STC1 STC2 STIL STK24 STK32B STK38 STOM STX11 SUPT16H SUPT7L SUSD5 SUV39H1 SUV39H2 SWAP70 SYBU SYNJ2 SYNM SYVN1 TACC1 TACC2 TACC3 TACSTD2 TAF1D TANK TAOK3 TATDN2 TBC1D1 TBC1D15 TBC1D2B TBC1D4 TBC1D8 TBL3 TBX3 TCAF2 TCEAL1 TCF19 TCF7 TCOF1 TCP11L2 TCTA TDRKH TEAD4 TEDC1 TEDC2 TEK TELO2 TES TEX15 TFAM TFAP4 TFDP1 TFG TFPI TFPI2 TFRC TGFB1I1 TGFBR2 TGFBRAP1 TGM2 THAP4 THBD THBS1 THEM6 THOP1 THRA THSD1 TICRR TIE1 TIFA TIMELESS TIMM21 TIPARP TIPE1 TIPE3 TJP2 TK1 TLE1 TLL1 TLN2 TLNRD1 TLR3 TM4SF1 TMC6 TMEM106C TMEM123 TMEM154 TMEM171 TMEM185B TMEM200A TMEM201 TMEM250 TMEM255B TMEM268 TMEM35A TMEM37 TMEM39A TMEM45B TMEM50B TMEM51 TMPO TMT1A TMTC2 TMX4 TNFAIP1 TNFRSF10B TNFRSF11A TNFRSF14 TNFRSF1B TNFRSF21 TNFRSF25 TNFSF10 TNFSF18 TNFSF4 TNPO2 TOM1 TOMM40 TONSL TOP3A TOPBP1 TOR3A TOR4A TOX4 TP53INP2 TPBG TPM4 TPRA1 TPRG1L TRAF3 TRAF3IP2 TRAF4 TRAF7 TRIM21 TRIM22 TRIM25 TRIM28 TRIM47 TRIM62 TRIM65 TRIM69 TRIM8 TRMU TRPC1 TSC22D1 TSEN54 TSG101 TSHZ1 TSPAN11 TSPAN14 TSPAN15 TSPAN18 TSPAN5 TSPAN6 TSPAN9 TSPYL2 TSR1 TTF2 TTI1 TTL TUBA4A TULP3 TWNK TXLNA TXNRD1 TYMS TYRO3 UBE2O UBE2Q1 UBE3C UBIAD1 UBL4A UBTD1 UCK2 UGDH UMPS UNC119B UNG UPF1 UPP1 URB1 URB2 USP1 USP22 USP30 USP31 USP7 UTP18 VANGL1 VAPA VASH1 VDR VIPR1 VLDLR VPS26C VPS4B VSIG10 VSTM4 VWA1 WASF1 WASF2 WASF3 WASHC4 WDHD1 WDR33 WDR4 WDR5 WDR55 WDR76 WDR82 WDR90 WEE1 WRAP53 WSB1 XPO4 XPO5 XPOT XRCC2 XRCC3 XYLT1 YPEL1 YPEL2 YPEL5 ZBED11 ZFP36 ZFYVE28 ZGRF1 ZMAT1 ZNF160 ZNF175 ZNF354A ZNF366 ZNF367 ZNF395 ZNF618 ZNF697 ZNF785 ZSCAN31 ZWINT

Column: 41586_2023_6508_MOESM17_ESM.xlsx-Fig3b-Unnamed_1
Caption: **Source data**  Source Data Fig. 3
Genes (175): ABCA1 ABI1 ACVR1B ACVR2A ADGRE1 ADM ADORA2B ADRM1 AHR APLNR ATP2A2 ATP2B1 ATP2C1 AXL BDKRB1 BEST1 BST2 BTG2 C3AR1 C5AR1 CALCRL CCL2 CCL20 CCL22 CCL7 CCR7 CCRL2 CD14 CD40 CD48 CD55 CD69 CD82 CDKN1A CHST2 CMKLR1 CSF1 CSF3 CSF3R CX3CL1 CXCL10 CXCL6 CXCL9 CXCR6 CYBB DCBLD2 EBI3 EDN1 EIF2AK2 EMP3 EREG F3 FFAR2 FPR1 FZD5 GABBR1 GCH1 GNA15 GNAI3 GP1BA GPC3 GPR183 HBEGF HIF1A HPN HRH1 ICAM1 ICOSLG IFITM1 IFNAR1 IFNGR2 IL10 IL10RA IL15 IL15RA IL18 IL18R1 IL18RAP IL1A IL1B IL1R1 IL2RB IL4R IL6 IL7R INHBA IRAK2 IRF1 IRF7 ITGB3 KCNJ2 KIF1B KLF6 LCK LCP2 LDLR LIF LPAR1 LTA LY6E LYN MEFV MET MMP14 MSR1 MXD1 MYC NAMPT NFKB1 NFKBIA NLRP3 NMI NMUR1 NOD2 OLR1 OSM OSMR P2RX4 P2RX7 P2RY2 PCDH7 PDE4B PDPN PIK3R5 PLAUR PSEN1 PTAFR PTGER2 PTGER4 PTGIR PTPRE PVR RAF1 RASGRP1 RELA RGS1 RGS16 RHOG RIPK2 RNF144B RTP4 SCARF1 SCN1B SELE SELENOS SELL SEMA4D SERPINE1 SGMS2 SLAMF1 SLC11A2 SLC28A2 SLC31A1 SLC31A2 SLC4A4 SLC7A1 SLC7A2 SPHK1 SRI STAB1 TACR1 TACR3 TAPBP TIMP1 TLR1 TLR2 TLR3 TNFAIP6 TNFRSF1B TNFRSF9 TNFSF10 TNFSF15 TNFSF9 TPBG VIP

Column: 41586_2023_6508_MOESM17_ESM.xlsx-Fig3b-Unnamed_8
Caption: **Source data**  Source Data Fig. 3
Genes (174): ABI3BP ACTA2 ADAM12 ANPEP APLP1 AREG BASP1 BGN BMP1 CADM1 CALD1 CALU CAP2 CAPG CCN1 CCN2 CD44 CD59 CDH11 CDH2 CDH6 COL12A1 COL16A1 COL1A1 COL1A2 COL3A1 COL4A1 COL4A2 COL5A1 COL5A2 COL5A3 COL6A2 COL6A3 COLGALT1 COPA CTHRC1 CXCL12 CXCL6 DAB2 DCN DPYSL3 DST ECM1 ECM2 EDIL3 EFEMP2 ELN EMP3 FAP FAS FBLN1 FBLN2 FBLN5 FBN1 FBN2 FERMT2 FGF2 FLNA FMOD FN1 FOXC2 FSTL1 FSTL3 FUCA1 FZD8 GADD45A GADD45B GAS1 GEM GLIPR1 GPC1 GPX7 GREM1 HTRA1 ID2 IGFBP3 IGFBP4 IL15 IL6 INHBA ITGA2 ITGAV ITGB1 ITGB3 ITGB5 JUN LAMA1 LAMA2 LAMA3 LAMC1 LAMC2 LGALS1 LOX LOXL1 LOXL2 LRP1 LUM MAGEE1 MATN2 MCM7 MEST MFAP5 MGP MMP14 MMP2 MMP3 MSX1 MYL9 MYLK NID2 NNMT NOTCH2 NT5E OXTR P3H1 PCOLCE PCOLCE2 PDGFRB PDLIM4 PFN2 PLAUR PLOD1 PLOD2 PLOD3 PMEPA1 PMP22 POSTN PPIB PRRX1 PRSS2 PTHLH PVR QSOX1 RGS4 RHOB SAT1 SCG2 SDC1 SDC4 SERPINE1 SERPINE2 SERPINH1 SFRP1 SGCB SLC6A8 SLIT2 SLIT3 SNAI2 SNTB1 SPARC SPP1 TAGLN TFPI2 TGFB1 TGFBI TGFBR3 TGM2 THBS1 THBS2 THY1 TIMP1 TIMP3 TNC TNFAIP3 TNFRSF11B TPM1 TPM4 VCAM1 VCAN VEGFA VEGFC VIM WIPF1 WNT5A

Column: 41586_2023_6508_MOESM18_ESM.xlsx-Fig_4b-Unnamed_1
Caption: **Source data**  Source Data Fig. 4
Genes (114): ADTRP AKAP12 ANLN ASNS ATP1B1 AURKB AXL BRIX1 BTG3 CACYBP CCNA2 CDC25A CDC45 CDCA4 CDCA5 CDCA7 CDK1 CDT1 CENPK CENPM CKAP2L CXCL8 DDX21 DNMT1 DUSP1 EBNA1BP2 EMG1 ERRFI1 ESM1 EXO1 FAM216A FBXO5 FEN1 FST GINS2 GLIPR1 GMNN GRPEL1 HBEGF HMGA1 HNRNPA1 HNRNPAB HSPE1 IL33R KIFC1 LYAR LYPD1 MAD2L1 MCM10 MCM4 MCM6 MELK METTL1 MGLL MMP1 MMP10 MT1E MT1X NCAPG NCEH1 NIFK NIP7 NME1 NOP16 NOP2 NOP56 NR2C2AP ODC1 OIP5 PBK PCNA PDSS1 PLAUR PLK4 PNP POLE2 PTGER4 PTX3 PUM3 RAD51AP1 RANBP1 RFC4 RGS4 RPL29 RPL6 RPS24 RPS7 RRM2 RRP15 RRS1 SERPINB2 SGK1 SLC25A19 SLC25A24 SLC7A5 SNRPA1 SPDL1 SPOCD1 SRM STMN3 TCP1 TMEM158 TNFRSF12A TNFSF4 TOMM40 TRIP13 TUBB4B TUBB6 TYMS UAP1 UBE2C UBE2T YRDC ZWINT

Column: 41586_2023_6508_MOESM18_ESM.xlsx-Fig_4b-Unnamed_8
Caption: **Source data**  Source Data Fig. 4
Genes (189): ABCA1 ABLIM1 ADAM19 ADCY4 ADGRF5 ADGRG6 AKR1C3 ALDH1A1 APH1B APOL3 ARHGEF3 ARL4A ARRB1 BAZ2B BMPR2 BST2 BTG1 C17orf58 C1orf54 CD34 CDC42EP5 CDK19 CFH CHST15 CLDN5 CLIP3 COL1A2 COL5A2 COLEC12 CYYR1 DDIT4 DHRS3 DNASE2 DUSP19 EFNA1 EFNB2 ENTPD1 EPAS1 EPHB4 FAM124B FHIP2A FKBP14 FLI1 FLRT2 FNBP1 FOXO1 GABARAPL1 GAS6 GBP2 GBP4 GDF3 GDPD5 GIMAP1 GIMAP4 GIMAP7 GIMAP8 GJA4 GLMP GLRX GLS GNS GPC5 GSTM1 GSTM2 HOMER3 HTRA1 IFI27L2 IFITM1 IGF2R IGFBP4 IL33 ITM2B JUP KCTD12 KDM5B KLHDC8B KLHL24 KLHL3 KLRG1 LDB2 LEPR LIMCH1 LIMS1 LMO2 LPAR6 LRRC17 LRRC32 LTA4H LXN LY96 MACF1 MAFB MAGED1 MARCKSL1 MATN2 MFAP2 MFGE8 MGP MID2 MKNK2 MMRN1 MRAP2 MTUS1 MX1 MXD4 MYH10 N4BP2L2 NDRG4 NFIB NMRK1 NNAT NOTCH1 NPIPB3 NREP NTN4 NUAK1 NUPR1 NYNRIN PALM PCMTD1 PDCD4 PHF21A PIK3C2B PIK3IP1 PLA2G4C PLSCR4 PPP1R16B PRCP RAB13 RALGDS RBP1 RFTN2 RHOB RHOJ RNASE1 RNF144A RPS29 RPS6KA2 SAT1 SCARB2 SEL1L3 SIDT2 SLC30A3 SLC40A1 SLC44A2 SNCAIP SOX18 ST6GAL1 STAT1 SULF1 SYT11 TACSTD2 TCEA2 TCF4 TFPI TGFBR3 TIE1 TIMP2 TIPE1 TMEM140 TMEM150A TMEM17 TMEM44 TNFRSF14 TNFSF10 TP53INP1 TPP1 TPST2 TRAPPC6A TRO TSC22D3 TSPAN18 TSPAN9 TTC3 UBA7 UBE2L6 ULK1 USP49 VASH1 VGLL4 WFS1 WIPI1 WSB1 YPEL5 ZMAT3 ZNF358 ZNF467 ZNF521 ZSWIM4

Column: 41586_2023_6508_MOESM23_ESM.xlsx-ED_Fig_5e-Unnamed_1
Caption: **Source data**  Source Data Extended Data Fig. 5
Genes (189): ABCB7 ACAA1 ACAA2 ACADM ACADSB ACADVL ACAT1 ACO2 AFG3L2 AIFM1 ALAS1 ALDH6A1 ATP1B1 ATP5F1A ATP5F1B ATP5F1C ATP5F1D ATP5F1E ATP5MC3 ATP5ME ATP5MF ATP5MG ATP5PB ATP5PD ATP5PF ATP5PO ATP6AP1 ATP6V0B ATP6V0C ATP6V0E1 ATP6V1C1 ATP6V1D ATP6V1E1 ATP6V1F ATP6V1G1 ATP6V1H BAX BCKDHA CASP7 COX10 COX11 COX15 COX17 COX4I1 COX5A COX5B COX6A1 COX6B1 COX6C COX7A2 COX7A2L COX7B COX7C COX8A COXFA4 CPT1A CYB5A CYB5R3 CYC1 CYCS DECR1 DLAT DLD DLST ECHS1 ECI1 ETFA ETFB ETFDH FDX1 FH FXN GOT2 GPI GPX4 GRPEL1 HADHA HADHB HCCS HSD17B10 HSPA9 HTRA2 IDH1 IDH2 IDH3A IDH3B IDH3G IMMT ISCA1 LDHA LDHB LRPPRC MDH1 MDH2 MFN2 MGST3 MPC1 MRPL11 MRPL15 MRPL34 MRPL35 MRPS11 MRPS15 MRPS22 MRPS30 MTRF1 MTRR MTX2 NDUFA1 NDUFA2 NDUFA3 NDUFA5 NDUFA6 NDUFA7 NDUFA8 NDUFA9 NDUFAB1 NDUFB1 NDUFB2 NDUFB3 NDUFB4 NDUFB5 NDUFB6 NDUFB7 NDUFB8 NDUFC1 NDUFC2 NDUFS1 NDUFS2 NDUFS3 NDUFS4 NDUFS6 NDUFS7 NDUFS8 NDUFV1 NDUFV2 NNT NQO2 OAT OGDH OPA1 OXA1L PDHA1 PDHB PDHX PDK4 PDP1 PHB2 PHYH PMPCA POLR2F POR PRDX3 RETSAT RHOT1 RHOT2 SDHA SDHB SDHC SDHD SLC25A11 SLC25A12 SLC25A20 SLC25A4 SLC25A5 SUCLA2 SUCLG1 SUPV3L1 SURF1 TCIRG1 TIMM10 TIMM13 TIMM17A TIMM50 TIMM8B TIMM9 TOMM22 TOMM70 UQCR10 UQCR11 UQCRB UQCRC1 UQCRC2 UQCRFS1 UQCRH UQCRQ VDAC1 VDAC2 VDAC3

Column: 41586_2023_6508_MOESM23_ESM.xlsx-ED_Fig_5e-Unnamed_10
Caption: **Source data**  Source Data Extended Data Fig. 5
Genes (46): ABCC1 ATOX1 CAT CDKN2D EGLN2 ERCC2 FES FTL G6PD GCLC GCLM GLRX GPX3 GPX4 GSR HMOX2 IPCEF1 JUNB LAMTOR5 LSP1 MBP MGST1 MSRA NDUFA6 NDUFB4 NDUFS2 NQO1 OXSR1 PDLIM1 PFKP PRDX1 PRDX2 PRDX4 PRDX6 PRNP PTPA SBNO2 SCAF4 SELENOS SOD1 SOD2 SRXN1 STK25 TXN TXNRD1 TXNRD2

Column: 41586_2023_6508_MOESM23_ESM.xlsx-ED_Fig_5e-Unnamed_19
Caption: **Source data**  Source Data Extended Data Fig. 5
Genes (181): ABCE1 ACP1 AIMP2 AP3S1 APEX1 BUB3 C1QBP CAD CANX CCNA2 CCT2 CCT3 CCT4 CCT5 CCT7 CDC20 CDC45 CDK4 CLNS1A CNBP COPS5 COX5A CSTF2 CTPS1 CUL1 CYC1 DDX18 DDX21 DEK DHX15 DUT EEF1B2 EIF1AX EIF2S1 EIF2S2 EIF3B EIF3D EIF3J EIF4A1 EIF4E EIF4G2 EIF4H EPRS1 ERH ETF1 EXOSC7 FAM120A FBL G3BP1 GLO1 GNL3 GOT2 GSPT1 H2AZ1 HDAC2 HDDC2 HDGF HNRNPA2B1 HNRNPA3 HNRNPD HNRNPR HNRNPU HPRT1 HSP90AB1 HSPD1 IARS1 IFRD1 ILF2 IMPDH2 KARS1 KPNA2 KPNB1 LDHA MAD2L1 MCM2 MCM4 MCM5 MCM6 MCM7 MRPL23 MRPL9 MRPS18B MYC NAP1L1 NCBP1 NCBP2 NDUFAB1 NHP2 NME1 NOLC1 NOP16 NOP56 NPM1 ODC1 ORC2 PABPC4 PCBP1 PCNA PHB1 PHB2 POLD2 POLE3 PPIA PPM1G PRDX3 PRDX4 PRPF31 PRPS2 PSMA2 PSMA4 PSMA6 PSMA7 PSMB2 PSMB3 PSMC4 PSMC6 PSMD1 PSMD14 PSMD3 PSMD7 PSMD8 PTGES3 PWP1 RACK1 RAD23B RANBP1 RFC4 RNPS1 RPL18 RPL22 RPL34 RPL6 RPLP0 RPS2 RPS5 RPS6 RRM1 RRP9 RSL1D1 RUVBL2 SERBP1 SF3A1 SF3B3 SMARCC1 SNRPA1 SNRPB2 SNRPD1 SNRPD2 SNRPD3 SNRPG SRM SRPK1 SRSF1 SRSF2 SRSF3 SRSF7 SSB SSBP1 STARD7 TARDBP TCP1 TFDP1 TOMM70 TRA2B TRIM28 TUFM TXNL4A TYMS U2AF1 UBA2 UBE2E1 UBE2L3 USP1 VBP1 VDAC1 VDAC3 XPO1 XPOT XRCC6 YWHAE YWHAQ

Column: 41586_2023_6508_MOESM23_ESM.xlsx-ED_Fig_5e-Unnamed_28
Caption: **Source data**  Source Data Extended Data Fig. 5
Genes (174): ABI3BP ACTA2 ADAM12 ANPEP APLP1 AREG BASP1 BDNF BGN BMP1 CADM1 CALD1 CALU CAP2 CAPG CCN1 CCN2 CD44 CD59 CDH11 CDH6 COL12A1 COL16A1 COL1A1 COL1A2 COL3A1 COL4A1 COL4A2 COL5A1 COL5A2 COL5A3 COL6A2 COL6A3 COLGALT1 COMP COPA CTHRC1 CXCL12 CXCL6 DAB2 DCN DPYSL3 DST ECM1 ECM2 EDIL3 EFEMP2 ELN EMP3 FAP FAS FBLN1 FBLN2 FBLN5 FBN1 FBN2 FERMT2 FLNA FMOD FN1 FOXC2 FSTL1 FSTL3 FUCA1 FZD8 GADD45A GADD45B GAS1 GEM GLIPR1 GPC1 GPX7 GREM1 HTRA1 ID2 IGFBP3 IGFBP4 IL15 IL6 INHBA ITGA2 ITGAV ITGB1 ITGB3 ITGB5 JUN LAMA1 LAMA2 LAMA3 LAMC1 LAMC2 LGALS1 LOX LOXL1 LOXL2 LRP1 LUM MAGEE1 MATN2 MCM7 MEST MFAP5 MGP MMP14 MMP2 MMP3 MSX1 MYL9 MYLK NID2 NNMT NOTCH2 NT5E P3H1 PCOLCE PCOLCE2 PDGFRB PDLIM4 PFN2 PLAUR PLOD1 PLOD2 PLOD3 PMEPA1 PMP22 POSTN PPIB PRSS2 PTHLH PTX3 PVR QSOX1 RGS4 RHOB SAT1 SCG2 SDC1 SDC4 SERPINE1 SERPINE2 SERPINH1 SFRP1 SGCB SGCD SLC6A8 SLIT2 SLIT3 SNAI2 SNTB1 SPARC SPP1 TAGLN TFPI2 TGFB1 TGFBI TGFBR3 TGM2 THBS1 THBS2 THY1 TIMP1 TIMP3 TNC TNFAIP3 TNFRSF11B TPM1 TPM4 VCAM1 VCAN VEGFA VEGFC VIM WIPF1 WNT5A
